Paper: PMC11455893
Source: Rummagene, which extracts columns of genes from supplementary tables. Genes are given as human symbols even where the study used another organism, and not in the table's order.

Column: 41467_2024_52916_MOESM5_ESM.xlsx-RT-qPCR_primer-RT-qPCR_primer_sequences
Genes (9): ACTB BRCA1 PIF1 POLD3 RAD51 RAD52 RIF1 SHLD1 SMARCAD1
